Gene lists read by software from the paper's tables and supplementary files (Rummagene). Names were converted to human gene symbols, whatever the organism studied; row order is not kept.

Genes (5): KIF21B, KIF1A, KIF17, KIF5C, KIF5A
Column: BMRI2015-639301.nxml--Motor_proteins
Caption: of the KIFs may also play important roles during this process (Figure 1 and **Table 1**)  Neuroreceptors transported by kinesin superfamily proteins (KIFs)KIF5unc116/KIF5KLP-4/KIF13KIF1AKIF17KIF11/Eg5KIF5AKIF21BKIF5C

Paper: PMC4449888
